Paper: PMC7554754
Source: Rummagene, which extracts columns of genes from supplementary tables. Genes are given as human symbols even where the study used another organism, and not in the table's order.

Column: foods-09-01180.nxml--Protein_Biomarkers
Caption: with the 20 protein biomarkers and for all the 188 cows are given in **Table 2**  Pearson correlation analyses between the 20 protein biomarkers with WBSF values and Intramuscular fat (IMF)Energy metabolic enzymesMDH1ENO3ALDH1A1TPI1PGK1ALDOAPYGBHeat shock proteinsCRYABHSP20 (HSPB6)HSP27 (HSPB1)HSP40 (DNAJA1)HSP70-1AOxidative stress proteinsPRDX6Structural proteinsMYL1MYH1TNNT1TTNTUBA4ACell death and protein bindingTRIM72FHL1
Genes (17): PYGB, TNNT1, ALDOA, TTN, TPI1, MYH1, PRDX6, PGK1, TUBA4A, ALDH1A1, HSPA1A, MDH1, CRYAB, TRIM72, ENO3, FHL1, MYL1
